Paper: PMC4859092
Source: Rummagene, which extracts columns of genes from supplementary tables. Genes are given as human symbols even where the study used another organism, and not in the table's order.

Column: DataSheet7.xlsx-Spot_D-Unnamed_3
Caption: Click here for additional data file
Genes (100): SOX2, ENO1, RAB3A, THBS1, ASPA, DUOX2, IL1R2, CYP17A1, CYP19A1, CDK1, VANGL2, MMP2, XDH, BCL2, GFPT1, INS, PARD3, COP1, CASP3, ACO1, GTSE1, PRLR, HSD3B1, BDKRB1, TSC2, ST20-MTHFS, ST6GAL1, NCAM1, RPRM, NEU3, TG, WAS, PFAS, CLCA1, IMPDH1, PITX2, PKLR, ENAH, TK1, DDB2, ABL1, H6PD, PGM1, AQP2, NOS2, CMAS, ATF4, SESN3, PTEN, DAD1, FAS, ARHGDIA, VEGFA, SLC2A1, PLOD1, RCHY1, ARPC5, CCNG1, GOT1, SERPINE1, GMPPB, NOS1, RRM2B, FBP1, PGK1, GDA, PPM1D, BIRC2, SERPINB5, ALDH2, CCNB3, RPE, PRUNE1, STAR, EI24, FOS, CXCR5, PERP, ADGRB1, SHMT1, AKR1B1, GCNT1, SPHK2, ZMAT3, TP73, MYC, SHISA5, CD82, GAPDH, BAX, CACNA1C, CDK2, STEAP3, FGA, PMAIP1, PDE10A, PIDD1, ELK1, GRIA1, SRM

Column: DataSheet7.xlsx-Spot_D-Unnamed_4
Caption: Click here for additional data file
Genes (101): CDK1, NCAM1, HSD3B1, PITX2, BDKRB1, SOX2, PLOD1, GRIA1, SLC2A1, CXCR5, RRM2B, GFPT1, PIDD1, STEAP3, XDH, TG, PPM1D, PMAIP1, AQP2, TK1, BAX, ALDH2, GTSE1, STAR, EI24, FBP1, ABL1, CYP17A1, RCHY1, CDK2, ADGRB1, NOS1, SERPINB5, GOT1, H6PD, PGK1, GAPDH, THBS1, ELK1, PLA2G4B, IL1R2, ENAH, SHISA5, CYP19A1, PKLR, TSC2, CMAS, DDB2, RPE, CASP3, PFAS, CD82, GDA, SERPINE1, FGA, MMP2, ARHGDIA, WAS, ASPA, FOS, ST20-MTHFS, MYC, GMPPB, CCNG1, NEU3, SRM, DAD1, CCNB3, VEGFA, ACO1, RAB3A, DUOX2, ZMAT3, VANGL2, ENO1, ATF4, PARD3, PRUNE1, FAS, AKR1B1, INS, ARPC5, SHMT1, PERP, RPRM, ST6GAL1, GCNT1, PDE10A, PTEN, CACNA1C, PGM1, BIRC2, SESN3, IMPDH1, PRLR, BCL2, NOS2, CLCA1, COP1, TP73, SPHK2

Column: DataSheet6.xlsx-Spot_C-Unnamed_3
Caption: Click here for additional data file
Genes (81): TJP1, CR1, ATP2A2, TNFRSF10D, AKT3, AGRP, CR2, NCF1, PXN, CD4, RHOA, GRIN2A, C3AR1, CCR1, TPCN2, PTPN11, FOXO1, MAOA, SDR16C5, LIPT1, GUSB, CD47, AREG, F8, KIT, ATP1B4, CD36, GHR, CCNE1, CYP39A1, NR4A1, GUCY1A2, RYR3, POMC, CAT, SIGLEC1, REC8, ACSL1, CXCR2, JUN, ITGB6, C5AR1, IGF1R, PHOSPHO2, PLN, ACTA2, ANAPC10, TNFRSF17, CACNA1C, RAP1A, ELF5, BAD, MMP7, FASLG, TGFBR2, DPYSL2, C9, IL18R1, TNFRSF13C, RCAN2, TNFRSF13B, TNFRSF10C, HEXA, EIF4E, RYR2, PLAUR, PIK3R5, GNAI1, CTNNB1, MYL12B, MSN, AOC2, GLI2, BCL2, IGF1, MET, TYRP1, CD2, CASP1, NTNG1, CCR2

Column: DataSheet6.xlsx-Spot_C-Unnamed_4
Caption: Click here for additional data file
Genes (82): CTNNB1, BAD, RYR3, TNFRSF13B, CD4, CD2, AOC2, RAP1A, IGF1R, GLI2, NR4A1, FOXO1, EIF4E, JUN, CYP39A1, CR2, CXCR2, ITGB6, HEXA, PLN, SIGLEC1, ATP1B4, TYRP1, DPYSL2, BCL2, NTNG1, PHOSPHO2, TJP1, CASP1, NCF1, GNAI1, C3AR1, TNFRSF13C, CCNE1, RHOA, MAOA, ACSL1, PLAUR, TPCN2, MET, C9, AREG, F8, TNFRSF17, PXN, IGF1, MSN, TGFBR2, LIPT1, GRIN2A, CCR1, FASLG, CACNA1C, RCAN2, CD47, SDR16C5, AGRP, KIT, PTPN11, AKT3, CCR2, PLA2G4B, MMP7, IL18R1, CAT, CD36, PIK3R5, ELF5, GUSB, POMC, ATP2A2, RYR2, GHR, GUCY1A2, MYL12B, C5AR1, REC8, TNFRSF10C, TNFRSF10D, ANAPC10, CR1, ACTA2

Column: DataSheet1.xlsx-Table_S3_-_All_spots-Unnamed_2
Caption: Expression Omnibus (GEO) public repository were used (Edgar et al., 2002; Barrett et al., 20**1**)  Click here for additional data file
Genes (63): ITGB7, CXCR5, CD8A, CACNA1C, IFNGR2, TNFSF10, EDA2R, CCR5, CRLF2, CX3CR1, CD2, TNFRSF1B, GRIN2A, CXCR3, NRCAM, GLG1, CXCR6, MET, CD226, CCR7, IL18R1, EPOR, CDKN2D, PRLR, CAT, CD4, TNFRSF10D, MAPT, CXCR4, TNFRSF13C, IL7R, NCAM1, IL20RA, PTPRF, CCNB3, SIGLEC1, CCR1, NLGN1, ACKR3, TNFRSF10C, NTNG1, STMN1, KIT, GHR, IL12RB2, KCNJ3, FOS, TNFRSF10A, IL15RA, TGFBR2, GRIA1, NR4A1, TNFRSF17, TNFRSF13B, IL1R2, IL17RB, PCK1, ICAM1, CXCR2, LIFR, MYC, CCR2, CCR6

Column: DataSheet4.xlsx-Spot_A-Unnamed_3
Caption: formation of these disease-specific portraits, we referred to the overexpression summary map in Figure **4**  Click here for additional data file
Genes (102): CXCR4, CRLF2, TNFRSF1B, PRKACA, CEBPB, XIAP, TNFSF10, IL6, CD86, GADD45B, CCR6, CXCL2, PLAU, GSN, CDC42, FOS, LCP2, BID, CXCR3, CXCL12, BCL2A1, CX3CR1, NFATC1, CFLAR, IFNGR2, PAK1, CD40, CXCR6, CASP3, PLCG2, CD80, CASP1, TNFRSF10A, PXN, CSF2, PTGS2, LIFR, CCL19, IRF1, TNF, ACKR3, CXCL8, REL, IL15RA, CREB1, EDN1, ITGB7, RAC2, MYO10, VCAM1, CD74, IL1B, PRKCA, JUN, BCL2, ITGAL, ITGA2B, PLA2G6, CXCL11, GLG1, CCR7, HMOX1, CRK, STAT1, ROCK1, CCL13, ICAM1, MAPK14, ITGB2, TEK, CCL21, MAPK8, MAPK1, IL12A, WAS, PLCE1, RASGRP1, CD226, CASP8, PTK2, DNM1L, TNFAIP3, CD8A, ACTB, TNFRSF10D, TOLLIP, PLCG1, IL7R, AKT3, BCL2L1, NFKB1, FAS, NCF1, DLG1, RPS6KB1, NFKBIA, BCAR1, STK4, ARPC5, CCR5, AMPH, CHIT1

Column: DataSheet4.xlsx-Spot_A-Unnamed_4
Caption: formation of these disease-specific portraits, we referred to the overexpression summary map in Figure **4**  Click here for additional data file
Genes (109): ITGB7, PLCG1, CXCL12, STK4, CHIT1, GSN, CRK, IL6, TNFAIP3, FOS, IFNGR2, CCR6, MAPK1, CXCR6, CD86, BID, TNFRSF10D, RPS6KB1, CCL5, NCF1, CD80, TNFSF10, KIR2DS2, CXCR4, TEK, CCL4L2, CRLF2, XIAP, EDN1, WAS, CD226, ACKR3, PLA2G4B, AMPH, CD74, CCR7, PTGS2, BCAR1, DNM1L, CXCL8, PRKCA, CDC42, NFKBIA, RAPGEF6, IL15RA, IL12A, CREB1, IL7R, CEBPB, IRF1, ITGA2B, CFLAR, JUN, IL1B, CSF2, ARPC5, CX3CR1, DLG1, TNFRSF10A, ICAM1, CASP1, CD40, LIFR, CXCR3, PTK2, RAC2, BCL2A1, CXCL2, VCAM1, TOLLIP, REL, ROCK1, HMOX1, PRKACA, AKT3, MYO10, MAPK14, PAK1, ACTB, PLAU, CCR5, IKBKG, NFATC1, ITGB2, GADD45B, CXCL11, CCL21, PLCE1, TNF, CASP8, BCL2, CCL3L3, RASGRP1, LCP2, PLA2G6, TNFRSF1B, CD8A, FAS, MAPK8, CCL19, BCL2L1, STAT1, CASP3, GLG1, PLCG2, ITGAL, CCL13, NFKB1, PXN

Column: DataSheet5.xlsx-Spot_B-Unnamed_3
Caption: Click here for additional data file
Genes (66): PDHA1, CFL1, NPY, F5, CHKA, UGT2B11, RALA, KNG1, F2R, IL20RA, FOXO3, PPARGC1A, CASP9, AKT3, CDKN2D, CKB, RPS6KB1, WNT16, NRCAM, BCL2L11, GUSB, IL17RB, PGAM4, MAPT, TRPM8, AGXT, PCK1, NFATC2, KYAT3, COQ5, SIPA1, EPOR, CBLC, MDM2, CALB1, INSR, OLAH, MARS1, ABCC8, TPH2, B4GALT1, BMP2, PTK2, LLGL2, ACOT2, TP53, G6PC1, NLGN1, GALK1, MDH1, IRS1, CDC25C, IL12RB2, SHMT1, OGDH, STMN1, LHCGR, PDE6A, ULK3, FSHR, GSK3A, CCNB3, EDA2R, PTPRF, TSHR, KCNJ3

Column: DataSheet5.xlsx-Spot_B-Unnamed_4
Caption: Click here for additional data file
Genes (67): PGAM4, PTK2, IRS1, STMN1, ULK3, FOXO3, KYAT3, UGT2B11, PPARGC1A, F5, ACOT2, TSHR, PDHA1, FSHR, INSR, NLGN1, LHCGR, SIPA1, CCNB3, MDM2, EDA2R, MARCKS, KCNJ3, PTPRF, TRPM8, OGDH, TPH2, ABCC8, IL17RB, CFL1, CDC25C, MDH1, GUSB, GALK1, CALB1, IL20RA, GSK3A, COQ5, CHKA, OLAH, KNG1, CDKN2D, NFATC2, CKB, CBLC, BMP2, RALA, NRCAM, PCK1, MAPT, WNT16, BCL2L11, AKT3, EPOR, SHMT1, TP53, RPS6KB1, B4GALT1, NPY, AGXT, IL12RB2, F2R, CASP9, ACACA, G6PC1, LLGL2, PDE6A
